Paper: PMC9899501
Gene lists read by software from the paper's tables and supplementary files (Rummagene). Names were converted to human gene symbols, whatever the organism studied; row order is not kept.

Column: NIHMS1869252-supplement-Table_S4.xlsx-REACTOME_CUTOFF_2_5_TOTAL-HAND1
Caption: 333 and downregulated genes (n = 210) in response to BMP9 (Figure S2A and **Table S4**)
Genes (230): ABCA4, ACP3, ADARB1, ADGRG6, ALPK2, AMIGO2, ANGPTL2, ANO4, ANOS1, ANXA1, APLNR, ATP1A2, ATP2B4, ATP6V1B1, BAMBI, BMPER, BMPR2, C1orf105, CACHD1, CD24, CD55, CDCA7L, CDCP1, CDH18, CDH9, CDV3, CER1, CFC1, CFC1B, CGNL1, CLYBL, CNKSR3, CNTNAP3, CNTNAP3B, COLEC12, CORO2A, CRABP1, CTTNBP2, CYP1B1, DACT1, DAZL, DDIT3, DKK1, DLGAP4, DLK1, DLX2, DLX5, DLX6, DOCK11, DOK4, EGF, ELMO1, ENC1, ENG, ENPP2, EPAS1, EPHA7, EPHB2, ERVH48-1, F2RL1, FAM20A, FAM89A, FAT1, FAT3, FHDC1, FHOD3, FLRT3, FRAT2, FREM2, FRZB, FSCN1, FZD3, GADD45A, GALNT10, GATA2, GATA3, GATA4, GDPD2, GPR155, GRHL3, GSE1, H3C13, H4C1, H4C11, H4C12, H4C13, H4C14, H4C15, H4C16, H4C2, H4C3, H4C4, H4C5, H4C6, H4C8, H4C9, HAS2, HES3, HEY1, HEY2, HHIPL2, HTR1D, HTRA3, ID1, ID3, IER3, IGFBP5, IGFBP7, IL6ST, IQGAP2, JAG1, KCNK5, KDM7A, KDR, KIF26B, KIFAP3, KIT, KRTAP21-1, LEF1, LGR4, LIFR, LIX1, LMOD2, LOC647264, LRCH1, LRIG1, LRIG3, LRP2, LRRC32, LRRN4, LRRTM1, LYN, MAP2, MAP3K5, MARK1, MEF2C, MFAP3, MFAP4, MINAR1, MSX1, MYOCD, NBPF19, NMNAT2, NOG, NRG1, NRIP3, NRP1, NTS, OCLN, ODAD2, OLIG3, OR5I1, OTX2, PAMR1, PAPPA, PAX3, PCDHB13, PGF, PIK3C2B, PKP2, PLEKHA6, PLOD2, PLPPR5, POLR3G, PPP1R9A, PRDM14, PREX2, PRKD1, PRRG4, PTPRZ1, PYGM, RGS4, RHOBTB3, RHOU, RND3, ROS1, RPS12, RUNX1T1, SDC4, SEMA3D, SERINC5, SERPINB9, SHB, SHD, SHISA3, SHISAL2B, SLC12A3, SLC16A3, SLC23A2, SLC35F1, SLC40A1, SLC7A11, SLC7A5, SLC7A8, SLCO2A1, SMAD6, SMAD7, SMAD9, SNAI1, SNAI2, SOX2, SOX21, SP8, SPRY4, ST8SIA2, SUCO, SYDE2, TAGLN3, TBX2, TBX20, TGFB1, TGFB3, TM4SF1, TMEM154, TMEM158, TNFRSF19, TPM1, TRIM22, TRIM55, UBASH3B, UGT8, UNC5B, UNC5C, USP44, VASH2, VAT1L, ZIC2, ZIC3, ZIC5, ZNF608

Column: NIHMS1869252-supplement-Table_S4.xlsx-REACTOME_UP_2_5-HAND1
Caption: 333 and downregulated genes (n = 210) in response to BMP9 (Figure S2A and **Table S4**)
Genes (143): ABCA4, ACP3, ADARB1, ADGRG6, ALPK2, AMIGO2, ANGPTL2, ANO4, ANXA1, APLNR, ATP2B4, BAMBI, BMPER, BMPR2, C1orf105, CD55, CDCP1, CDH18, CFC1, CFC1B, CGNL1, COLEC12, CORO2A, CTTNBP2, CYP1B1, DACT1, DKK1, DLGAP4, DLK1, DLX2, DLX5, DLX6, DOK4, ELMO1, ENG, ENPP2, EPAS1, EPHB2, ERVH48-1, FAM20A, FAM89A, FAT3, FLRT3, FREM2, FSCN1, GADD45A, GALNT10, GATA2, GATA3, GATA4, GPR155, GRHL3, GSE1, H3C13, H4C2, HAS2, HEY1, HEY2, HHIPL2, HTRA3, ID1, ID3, IER3, IGFBP7, IL6ST, KCNK5, KDM7A, KDR, KIF26B, KIFAP3, KIT, KRTAP21-1, LEF1, LIFR, LIX1, LMOD2, LOC647264, LRCH1, LRRC32, LRRN4, LYN, MAP3K5, MARK1, MEF2C, MFAP3, MFAP4, MINAR1, MSX1, MYOCD, NBPF19, NMNAT2, NOG, NRP1, NTS, OR5I1, PCDHB13, PGF, PKP2, PLEKHA6, PLOD2, PLPPR5, PRKD1, PRRG4, RGS4, RHOBTB3, RHOU, RND3, ROS1, RPS12, RUNX1T1, SDC4, SEMA3D, SERINC5, SERPINB9, SHB, SHD, SHISAL2B, SLC12A3, SLC16A3, SLC40A1, SLC7A5, SLCO2A1, SMAD6, SMAD7, SMAD9, SNAI1, SNAI2, SPRY4, ST8SIA2, SUCO, SYDE2, TBX2, TBX20, TGFB1, TGFB3, TMEM154, TMEM158, TNFRSF19, TPM1, TRIM55, UBASH3B, UNC5B, UNC5C

Column: NIHMS1869252-supplement-Table_S4.xlsx-REACTOME_UP_2_5-Entities
Caption: 333 and downregulated genes (n = 210) in response to BMP9 (Figure S2A and **Table S4**)
Genes (25): ADGRG6, ALPK2, AMIGO2, ANGPTL2, CFC1B, CGNL1, DLX2, ENG, FAM89A, FREM2, HHIPL2, HTRA3, LIX1, LMOD2, LOC647264, LRRC32, MINAR1, NBPF19, ROS1, SEMA3D, SERPINB9, SHD, SHISAL2B, TRIM55, UBASH3B

Column: NIHMS1869252-supplement-Table_S4.xlsx-REACTOME_DOWN_2_5-PAX3
Caption: 333 and downregulated genes (n = 210) in response to BMP9 (Figure S2A and **Table S4**)
Genes (62): ANOS1, ATP1A2, ATP6V1B1, CACHD1, CD24, CDV3, CER1, CLYBL, CNKSR3, CNTNAP3, CNTNAP3B, CRABP1, DAZL, DOCK11, EGF, EPHA7, F2RL1, FAT1, FHDC1, FHOD3, FRAT2, FRZB, FZD3, GDPD2, HES3, IQGAP2, JAG1, LGR4, LRIG1, LRIG3, LRP2, LRRTM1, NRG1, NRIP3, OCLN, ODAD2, OLIG3, OTX2, PAMR1, PAPPA, PIK3C2B, POLR3G, PPP1R9A, PREX2, PTPRZ1, PYGM, SLC23A2, SLC35F1, SLC7A11, SLC7A8, SOX21, SP8, TAGLN3, TM4SF1, TRIM22, UGT8, USP44, VASH2, VAT1L, ZIC2, ZIC5, ZNF608
